Paper: PMC10244537
Gene lists read by software from the paper's tables and supplementary files (Rummagene). Names were converted to human gene symbols, whatever the organism studied; row order is not kept.

Column: fnmol-16-1185021.nxml--Protein_symbol; fnmol-16-1185021.pdf-4-Protein_symbol; Table_1.docx-1-Protein_Symbol
Caption: were significantly up-regulated in the ASD group compared with the HC group (Figure 2A; **Table 2**)  Significantly changed plasma inflammatory proteins between the ASD group and the HC groupSTAMBPST1A1SIRT2MMP-10AXIN1CD40IL-18R1CD244CXCL1IL18PD-L1CSF-1CST5
Genes (12): AXIN1 CD244 CD274 CD40 CSF1 CST5 CXCL1 IL18 MMP10 SIRT2 STAMBP SULT1A1

Column: Table_1.docx-0-Protein_Symbol
Caption: detect differences in the expression of inflammation-related proteins in ASD and HC samples (See **Supplementary Table S1**)  Click here for additional data file
Genes (70): ADA ARTN AXIN1 CCL11 CCL13 CCL19 CCL2 CCL20 CCL23 CCL25 CCL28 CCL4 CCL7 CCL8 CD244 CD274 CD40 CD5 CD6 CD8A CDCP1 CSF1 CST5 CXCL1 CXCL10 CXCL11 CXCL5 CXCL6 CXCL9 DNER FGF19 GDNF HGF IFNG IL10 IL10RA IL10RB IL12B IL13 IL17A IL17C IL18 IL2 IL20RA IL2RB IL4 IL5 IL6 IL7 KITLG LIF LIFR LTA MMP10 NGF NRTN NTF3 OSM SIRT2 SLAMF1 STAMBP SULT1A1 TGFA TNF TNFRSF11B TNFRSF9 TNFSF10 TNFSF11 TNFSF12 TSLP
